Paper: PMC12224261
Source: Rummagene, which extracts columns of genes from supplementary tables. Genes are given as human symbols even where the study used another organism, and not in the table's order.

Column: zpaf030_suppl_supplementary_tables_s1-s4_figures_s1-s5.docx-1-Gene_Name
Genes (20): AHCYL1 ALX3 AMIGO1 AMPD2 ATXN7L2 CELSR2 CFAP276 CSF1 CYB561D1 ELAPOR1 EPS8L3 GNAT2 GSTM1 GSTM2 GSTM3 GSTM4 GSTM5 MYBPHL PSRC1 SARS1
